Gene lists read by software from the paper's tables and supplementary files (Rummagene). Names were converted to human gene symbols, whatever the organism studied; row order is not kept.

Genes (8): LRRC14, KIFC2, TONSL, ELAPOR1, VPS13B, CPLANE1, SCD, USP3
Column: 41598_2021_Article_95816.nxml--Gene
Caption: Table **3**  Upstream and missense candidate causal variants for heat tolerance (slope) traits at genomic sites that are highly conserved (conservation score > 0.9) across 100 vertebrate species*KIAA1324C3H1orf194USP3LRRC14KIFC2TONSLVPS13BCPLANE1SCD

Genes (24): VPS28, ODAD4, H2AZ2, NUP155, RBM8A, SLC52A2, THRB, LRRC14, PDZD2, CPSF1, TONSL, VPS13B, USP3, HSF1, PAAF1, HERC1, SCD, CPLANE1, PPM1E, MAN1A2, KIFC2, SLC33A2, PPP1R16A, ELAPOR1
Column: 41598_2021_95816_MOESM5_ESM.xlsx-Sheet1-Unnamed_7
Caption: potential functional variants for heat tolerance at these conserved sites in our study (Table **S4**)  Supplementary Table S4

Paper: PMC8371109
